Paper: PMC5110551
Source: Rummagene, which extracts columns of genes from supplementary tables. Genes are given as human symbols even where the study used another organism, and not in the table's order.

Column: DataSheet1.XLS-Mus_musculus-gene
Caption: rexPy proteome. From host origin, the core proteome was composed of 77 proteins (Dataset **S1**)  List of mouse proteins detected by MS/MS  Click here for additional data file
Genes (442): COPS8, IDE, PDIA4, RPL10, VBP1, ADD1, RAP1A, RPL15, STRAP, CPOX, TOP3B, CCT2, GMPPB, RPL5, CHORDC1, FBLN1, EIF5A, ACO1, LAP3, RPS20, UROS, SCN2A, PSMG1, CD82, SYNCRIP, RPL26, RPL18, ISG15, PPIA, YWHAQ, PITPNM2, USP15, RPL6, NAA50, RHOC, CTSB, RPL19, GSTT2, TUBA1B, PSMC5, RPL7, AHCY, ASNS, CLU, NDUFS1, ABRAXAS2, RAB10, ATIC, ADD2, HNRNPK, ARF3, PSMC6, DARS1, RUVBL1, DCTN1, RBBP4, EPB41, TMC4, TTLL12, NPLOC4, PCBP1, FN3K, SPG7, TPP2, UBAC1, RPLP0, CA2, ARPC1A, TUBB, PSMB8, PSMB10, RPL24, PRDX6, RPS14, TFRC, THBS1, AP1M1, PSMB2, DNAJA1, THOP1, HSP90AB1, XPNPEP1, PSMD13, NAA15, TF, USP14, CHD8, H2AZ1, RPS5, RACK1, PKLR, GDA, CRLF3, AP1B1, UNC13C, RPS12, CPB2, ATP6V1A, RPS3, IPO9, PSMA4, PSMB7, CDC42, VCP, EIF3H, BLMH, CAT, CCT4, GMPS, CLIC1, GCH1, VPS13C, MIF, S100A8, RPS11, DNPEP, ALDOA, PSMD5, FARSA, UBA1, EIF3M, UBC, GLO1, MDH1, ATG4B, CNTN6, CAPN1, ARPC3, MRPS15, PCCB, LDHA, RPLP2, RPS9, APOB, PSME4, HUWE1, PSMD6, CLUH, NAXD, PSME1, CCT7, PFKL, ENO1, CORO1A, CLTC, ACTN1, RRM1, GMPR2, XPO7, EIF3K, EIF4A2, YWHAB, ARPC4, PFKM, EEF1D, COMT, FGA, RAN, CCT6A, PREP, HSPH1, NME1, LTA4H, EIF6, PGM2L1, FASN, PNPO, FARSB, SKIC8, CMPK2, CCT3, GSTP1, PSMD2, AP2M1, SPTB, AHSP, GPX1, ALDH16A1, TUBB2A, RPL3L, GAPDH, NAPA, USP5, CAND1, KPNB1, FBXO9, PRKACA, SRM, AKR7A2, MVP, CCT5, RPL14, WARS2, HSP90AA1, GOLGA3, RPS15A, IL12A, FKBP4, NUTF2, DNM2, OTUB1, RPS19, TRIM17, EIF3A, ALB, EIF3E, MPP1, NUDT5, CUL3, PITRM1, A2M, PSMB9, MDH2, OLA1, PLPBP, BLVRA, UROD, UBE2O, EIF3B, MAP2K1, COPS3, PSMD7, FRY, PSMD14, WARS1, EEF1G, PDIA3, PHGDH, H3-3A, PSMA6, HECTD1, EEF2, EEF1B2, BLVRB, PGD, APRT, FGG, NEB, OGFR, ALDH1A1, TKT, ESD, TUBA4A, PSMD3, H2AC16, ADK, YWHAE, ANK1, AKR1B1, VPS29, LDHB, AQP1, MAPK8, NDUFV1, PYGL, GLUL, PRMT1, HNRNPF, ATP5F1C, TARS1, NT5C3A, ACAA2, WDR77, EIF3C, PPP2R1A, ADAM10, RPS28, PSMA7, TPT1, CFAP73, PSMB6, SLC7A1, UBR4, CAP1, PSMA5, PSMD12, MAPRE1, RAB14, PRDX2, EIF3F, ALAD, CS, PPAT, PSMG2, AP2A1, TCP1, ITIH2, MPST, CCT8, ATP5F1B, EIF4A1, ATRX, TUBA1C, RPLP1, RPL27, RPS16, CORO1C, PSMC3, SLC4A1, SACS, PSMC1, NARS1, LGALS9, PLXDC2, ALDH9A1, HMBS, ADH5, RPS24, AARS1, ARPC2, PSMA2, FGB, PSMB1, AP2S1, RPL23, CSE1L, SRI, EIF3D, ISG20, OLFM4, PTGES3, SPTA1, NANS, SHMT2, S100A9, SERBP1, CCDC121, TLN1, FN3KRP, FLNA, AP2A2, RHAG, PSAT1, EPRS1, APEH, MSI1, SERINC3, RPL3, DIS3L2, PSMB4, KARS1, PDHB, GART, ADSL, WDR1, PBDC1, PA2G4, CARS1, EPB42, ATP5F1A, PPP2R2D, CFL1, HSPD1, PIK3C2B, TUBB4B, CUL7, PFN1, EIF4E, EIF5A2, ITGA2B, PSMB5, PSME2, RPL11, YWHAZ, FECH, HSPA5, PSMF1, ZZEF1, PDE12, BHMT, NADK2, LGALS3BP, ACADL, SAMHD1, RPL4, CSNK1D, GPS1, GCLM, PSMA1, EIF3I, PRKAR2B, MTHFD1, ACTC1, ACP1, PAFAH1B1, VARS1, TUBB1, PPP2CA, ACTB, HSP90B1, EIF3L, FERMT3, LCAT, OAS3, HSPA4, PPP6R3, IMPDH2, CALR, UBA7, FTH1, GCLC, PSMA3, CUL1, PSMD11, RNF123, GFUS, NQO1, TGM2, PSMC2, TCEA2, DNM1L, PLAA, ARF5, MYH9, GOT2, WWP2, RPL30, STEAP3, PAICS, NHLRC2, HPN, RCC2, IPO5, GBP7, DYNC1H1, PEF1, COPS4, HSPA8, BPGM, RAB8B, ACTR1A, HARS1, PSMB3, UBE2H, AGO1, ABCE1, YOD1, SDSL, EEF1A1, STOM, H2AC12, MAPK4
